Paper: PMC10300101
Source: Rummagene, which extracts columns of genes from supplementary tables. Genes are given as human symbols even where the study used another organism, and not in the table's order.

Column: 41598_2023_37409_MOESM1_ESM.docx-1-Unnamed_1
Caption: patient. We focused on the regions that are covered by both panels (Supplementary Table **1**)  Supplementary Information
Genes (12): CDH1 KRAS ERBB3 ERBB2 CBFB PTEN SMARCA4 ESR1 KMT2C TP53 AKT1 PIK3CA
